Paper: PMC8887563
Source: Rummagene, which extracts columns of genes from supplementary tables. Genes are given as human symbols even where the study used another organism, and not in the table's order.

Column: Data_Sheet_2.docx-1-Gene_name
Caption: grass carp and mice liver samples. The primers used for qPCR are listed in **Supplementary Table 1**  Click here for additional data file
Genes (6): NR1H3, PPARA, FGF19, SREBF2, PPARGC1A, PPARG

Column: Data_Sheet_2.docx-2-Gene_name
Caption: grass carp and mice liver samples. The primers used for qPCR are listed in **Supplementary Table 1**  Click here for additional data file
Genes (6): PPARA, SREBF1, PPARG, NR1H4, GAPDH, CYP7A1

Column: Data_Sheet_2.docx-3-Gene_name
Caption: grass carp and mice liver samples. The primers used for qPCR are listed in **Supplementary Table 1**  Click here for additional data file
Genes (6): FGF19, SREBF2, VDR, CYP27A1, PPARGC1A, NR1H3
